Source: Rummagene, which extracts columns of genes from supplementary tables. Genes are given as human symbols even where the study used another organism, and not in the table's order.

Genes (16): ADARB1, MAP2K1, MAU2, NCAPG, NSMCE2, NSMCE3, POU3F3, REC8, SGO1, SMC1A, SMC2, SMC3, SMC4, SMC5, SMC6, TOP2A
Column: elife-57720-supp4.xlsx-Chromosome_axes-T_Gene_names
Caption: a total of 84 proteins and 527 conjugation sites (Figure 2—figure supplement 3 and **Supplementary file 4**)  Annotated list of SUMO targets

Genes (23): ADARB1, CST9, DBF4, DMC1, EDA, HFM1, MND1, MSH4, MSH5, NFATC2IP, PIF1, PSMC3IP, RAD1, RAD51, RAD52, REC114, SDC1, SFR1, SLX4, SMC5, SMC6, SPP1, TOP3A
Column: elife-57720-supp4.xlsx-Recombination-T_Gene_names
Caption: a total of 84 proteins and 527 conjugation sites (Figure 2—figure supplement 3 and **Supplementary file 4**)  Annotated list of SUMO targets

Genes (9): GPAT3, MSH6, NFATC2IP, OGG1, RAD1, RFC1, RFC4, SHPRH, UNG
Column: elife-57720-supp4.xlsx-DNA_Repair-T_Gene_names
Caption: a total of 84 proteins and 527 conjugation sites (Figure 2—figure supplement 3 and **Supplementary file 4**)  Annotated list of SUMO targets

Genes (5): CST9, DBF4, FPR3, SLC39A1, SUMO1
Column: elife-57720-supp4.xlsx-Synaptonemal_Complex-T_Gene_names
Caption: a total of 84 proteins and 527 conjugation sites (Figure 2—figure supplement 3 and **Supplementary file 4**)  Annotated list of SUMO targets

Genes (9): ADARB1, ATR, DEFA1, FPR3, MAP2K1, MRC1, RAD17, TFF2, WDR76
Column: elife-57720-supp4.xlsx-DNA_Damage_Response-T_Gene_names
Caption: a total of 84 proteins and 527 conjugation sites (Figure 2—figure supplement 3 and **Supplementary file 4**)  Annotated list of SUMO targets

Paper: PMC7924959
